Paper: PMC3615706
Source: Rummagene, which extracts columns of genes from supplementary tables. Genes are given as human symbols even where the study used another organism, and not in the table's order.

Column: v1.xml-Table_2-JR-HVS
Genes (5): IL2 IL36A CCR3 BMP4 CMKLR1

Column: v1.xml-Table_2-Unnamed_2
Genes (12): GDF9 CMTM4 IFNK CXCL13 CCL18 IL36A BMP4 TGFA CCR10 IL2 CMKLR1 TLR2
